Paper: PMC11096451
Source: Rummagene, which extracts columns of genes from supplementary tables. Genes are given as human symbols even where the study used another organism, and not in the table's order.

Column: fbioe-12-1363780.nxml-TABLE_1-Target_gene
Genes (11): DDX20 E2F2 ELF3 HMGB1 METTL3 MMP13 PHLDA2 PTEN RUNX2 VEGFA WNT5A
